Gene lists read by software from the paper's tables and supplementary files (Rummagene). Names were converted to human gene symbols, whatever the organism studied; row order is not kept.

Genes (6): RUVBL1 TELO2 TTI1 RUVBL2 TTI2 RPAP3
Column: msb201179-s9.doc-0-H_sapiens_1
Caption: Supplementary Table 8

Paper: PMC3261712
